Paper: PMC12340513
Gene lists read by software from the paper's tables and supplementary files (Rummagene). Names were converted to human gene symbols, whatever the organism studied; row order is not kept.

Column: mmc2.xlsx-4NQO_target_gene-Gene_Symbol; mmc2.xlsx-Sheet8-Gene_Symbol
Genes (90): PIK3R1, IL23A, ACSL1, MMP12, PPBP, CDC25C, CPT1B, ABCC1, CXCL2, H2AX, IL6, TNF, CXCL11, PTGS2, IL1B, BSCL2, IL24, TK1, MMP13, RELA, EPCAM, CXCL5, RRM2, MAPK1, E2F3, CCNB1, NQO1, GPX2, MKI67, CCL5, WEE1, CTSD, BUB1, IFNG, CRYZ, CDC7, CCL3, IL12A, IL19, CCL4, HRAS, CCL2, MMP9, POR, JUN, CXCL10, SRXN1, CTNNB1, CYP1A2, EGFR, CXCL1, OSMR, CCNE2, PTHLH, WNT5A, OSM, CCNA2, CTTN, HMOX1, CDKN1B, XCL1, MMP3, IFNB1, MAPK6, CCND1, ABL1, CD59, TNFSF11, ACSL6, MMP10, TRAF1, CXCR3, CCL7, HSPB1, CXCL9, CYB5A, HPRT1, FOS, CRYAB, CSF2, AKT1, IL12B, MAPK3, IL10, PIGA, TNFAIP3, TP53, WNT1, GPX4, NOS2

Column: mmc2.xlsx-ESCC_target_gene-DisgeNet
Genes (1576): RNASE1, MUTYH, LRP6, SMAD4, ADAMTS12, PARP1, DOK7, POLQ, MCM10, LRFN2, APLNR, POSTN, LAG3, PLAAT1, PMAIP1, ERBB4, CAPNS1, RPTOR, BRI3BP, SERPINB2, AKR1C2, ADAM17, RASSF2, ERCC3, LAMA1, MAGEA1, PLAU, TCTN1, KLHL1, PABPC1, LCN2, TLR9, PDE4DIP, CTLA4, BLACAT1, GGH, SOST, CCNA2, SMARCA4, TMPRSS11A, SLC16A3, NFIA, SPTBN1, NEFH, CLTA, IL11, HCLS1, ABCA12, WT1, UNG, GLS, ATAD2, RALBP1, HES1, GPRC5D, SLC12A9, DRG1, IRF9, GLI1, SPOCK1, SLC30A7, MED15, ACACA, TERF1, LEF1, SCAI, CAPN3, MSMB, BMF, PSMD9, EPHB4, SASH1, MAGEA4, TUSC3, HMOX1, PTPRT, MOAP1, NAA35, RHBDF2, PAX2, MISP, TMED7, CRISP2, FOXA1, RASGRP3, CHRNA6, KIFC1, SLC7A5, LAMTOR5, FEN1, LAMB3, GLI2, PTGS1, TRIM16, MIF, FGF12, PARG, CEP126, PIK3R2, GOLGA7B, KDR, RABGAP1L, HOXB7, ACADL, INTS2, HELQ, GALNT14, IMP3, PAX1, MYEOV, GPT, PINX1, GEMIN4, OPN1LW, ARHGAP24, SYNJ2BP, CD163, AHR, INHBA, CDK7, FHL5, BST2, CASP4, GRB7, POLDIP2, JUN, GRP, NT5E, PSCA, PSG2, PTPN11, PRAF2, CXCL12, GPD2, TEK, DACT2, FAM3C, SUB1, ANKRD36B, CYLD, H4C15, UBE2C, AZIN1, FZD6, SEL1L, CLDN1, XK, BDNF, WDR20, TAC1, PCLAF, COLQ, CCNG1, PTOV1, ZFTRAF1, FERMT2, KHSRP, SPRR1A, FASLG, ITGA6, PDCD4, TNFRSF11B, XPA, ACTG1, SULT1A2, IRS1, RIT1, SIX1, DEFB104B, PRKD1, HSPB2, TPM4, ANXA5, FOSL1, TKTL1, TCHP, STIP1, CUL3, COL1A2, TSGA10, SMYD3, CHKA, ITGB4, IL2, HOXC13, ESD, XPC, DEK, ITGAV, PRIMA1, KEAP1, UGT2B4, NNMT, KCNH4, CXCL3, PSIP1, AKT2, TRIM27, NME1, WWC1, ZNF695, SPPL2A, GFUS, RPE65, BAP1, NDP, MMP3, PLK1, TRPV1, H4C13, SYCE1L, EI24, CTAG1B, CIP2A, ADH1A, SPZ1, ATG7, PTTG2, PTP4A3, LTBP2, PDCD6IP, KNTC1, CDK6, SLC4A1, PCLO, DAPK1, PSAT1, LAMP1, IL1B, HMGCS2, EHF, CKS1B, TCF21, APP, BRAP, SQSTM1, SPARC, MAPK13, SPINT1, TRAF4, EFNB2, ING1, LETM2, CAP1, DHRS2, RHOC, NXT1, TIMP1, DLX6, ILK, ETS2, PADI4, EHD2, XPO1, HLA-F, S100A14, FAS, EPB41L3, TAGLN2, CSRP1, PRDM2, CYP2E1, TUG1, GSTT2B, SKP2, MAP2K7, MMP7, UBE2S, RAB31, CFAP251, CDH23, PRSS3, HAVCR2, CHPT1, GNL3, NDRG1, ABCC4, PHLDB2, LSR, ACTRT1, AKR1B10, NFATC2, BRCA1, PRKCA, KRT4, ELK1, DDR1, COL7A1, WDR5, ILF3, CKS2, NRAS, ZMYND10, PIK3R3, PECAM1, ITGAM, TEX10, CDK14, PAK1, TET2, HLTF, RHCG, RRAD, THSD1, YWHAG, SAFB, TMSB4X, NONO, RAD51, CAMKMT, ASPH, WNK1, ADAR, PCNA, SERPINH1, COL18A1, CALCR, GSK3B, LIFR, CNR1, CALM2, CNMD, DEPTOR, LAMP2, SOCS1, NCR3LG1, CREM, RNASEH2C, HOXA13, THRB, HSP90AA1, ASH1L, EGFL7, LRATD2, PIK3R1, KDM6B, TMPRSS13, BAG3, IL18, CCNE1, LASP1, RERE, ACOT7, RPS6, BPNT2, H4C6, ZEB2, PLA2G4A, HSF1, H2AC12, IL23A, H4C1, LY6K, AQP1, CRIP2, NHSL3, UGT2B17, CD44, PTTG1, RASSF8, LIG3, CXCR2, CCL26, DERL1, ZNRD2, ALOX12, FAP, PSMB8, RBM3, BARX1, CCK, HLA-DQB1, RASSF10, LOXL4, GPR139, HLA-G, ULK1, PTP4A1, PYCR2, EGR1, CXCL2, EIF3B, FOXC2, CCNB1, FBXO32, FHL1, SCO2, MED23, MLXIP, ALOX5, SOX6, ILF2, IFNA17, CXCL9, ZNF667, APOBEC3B, VTCN1, MBL2, PDHA1, MFAP1, PROM1, GSTO2, IGF1, GSTM2, SQLE, ABO, ABI2, TENM3, KIF11, DDX20, VRK1, H4C4, DSC2, FOXQ1, SNAI1, AKR1C1, ZNF132, NKX2-8, SOAT1, OPRM1, CEP55, USP14, MRPL28, TNC, PDS5A, MDM4, AFAP1L2, CAV1, CCL5, ATR, NABP1, SERPINB5, POU3F3, CRCT1, EPC2, TNFAIP2, CUL4B, MAGEB6, BMP4, ATF4, DACT1, PPARG, TFF1, FZD7, CCL1, PTPN6, MYLIP, RRAS2, COL1A1, YBX1, GRAP2, DGKA, CDK4, MUC20, PPIG, CYP3A4, CAV2, MSH6, MAP2K1, TNFRSF1B, TUSC1, MAPK3, PDPK1, ADH5, ACKR3, PRRT2, CASP8, IL5, LAMP3, SYNE1, NPR1, FBXO4, TP63, NEDD8, SACK1F, PHF8, WDR1, CXCL8, CEBPB, MLH1, SET, RAN, TMPRSS4, DCUN1D1, AZIN2, TSPAN15, RRM2B, TRIM28, GBE1, ZNF654, ELAVL2, CAPN10, CST1, DAB2IP, KLF5, STC1, VGLL4, TMEM238L, EIF4EBP1, EDNRB, CRISPLD2, CALM1, TBC1D9, TUSC2, LETM1, H4C9, EIF4E, IFNA1, SPSB3, ANO1, RUNX3, ABRAXAS2, CPNE5, MADD, BCAT1, SPIN1, SKA1, CCL20, RNF128, ETS1, DNM1L, SLC39A5, HMGA2, GNE, TLR7, NELFA, CDK2, COL2A1, H2AX, WIF1, PKMYT1, ARL6IP1, FUBP1, GTF2B, PTK6, REV3L, CD3E, CNPY2, SPA17, ESCO1, DCTN4, ORAI1, IFNB1, FGFR2, CXCR1, DUSP6, SRC, RARRES1, TGFB1I1, GOLM1, LILRB1, MYL4, ACTG2, KCNH8, ADAM11, CDC25B, H4C11, RASSF5, BATF2, WNT2, MUC13, TGFA, ALDH7A1, ANXA10, PDC, EYA2, IFNW1, UHRF1, LLGL1, MYO1B, RIPK3, ADIPOQ, BCL2L1, LTO1, HOXB13, AURKB, MMP14, CTBP2, CXCL10, MCTS1, LHCGR, SLC16A1, RSRC2, PRDX6, REPS2, CYP3A5, PDPN, PROX1, MINDY4, GDE1, MT3, MANF, AR, SREBF2, LAT, BIRC6, PPM1D, CHST15, HECTD4, CYP2D6, CD24, NSUN2, SLAMF1, LINGO2, GHR, RFC2, CADM1, IDH2, CD68, GADD45A, VCP, LRG1, WAS, RARA, NR2F1, DAP, ALCAM, PAQR3, APOB, BHLHE40, TRPV2, EMP3, NECTIN2, NR1I2, MPRIP, DSG3, GRIN2B, KLF4, FNDC3B, ZNF382, CSF1, NEO1, S100A2, ARL6IP5, LEP, SLC16A4, AMDHD1, SMARCA2, MCRS1, SLC9A9, XRCC6, PTX3, POTEF, RRAS, NFIX, AJAP1, HSPB3, LIN28A, ACTBL2, HNF4A, BIN1, TNFRSF10B, BMP6, JAK2, DHPS, LRP1B, ACSS2, HNRNPD, HMGA1, FBXO31, ATF3, GRHL1, CSTA, GREM1, BRAF, CADM2, ARFRP1, PAX5, PTRH2, FUT4, CA9, MYL9, CKAP4, ERCC5, MAGED4B, KRT18, NRP2, MME, E2F5, FOXF2, SRY, GADD45G, CEACAM7, TACR1, CTHRC1, SLC27A5, CDH13, PTK7, HLA-E, RAP1B, DENND2D, TTK, XIAP, DNAH11, LRRC8A, OSMR, IBSP, PLEK, UBE2N, IL3, RAB23, PITX1, ZC3H12A, BANF1, GSTK1, LGI1, MACC1, SETD1B, PTGES, RAB25, ITCH, EPHA1, SCAND3, PFKFB3, SMYD2, PSMD14, MDK, SLC6A8, MMP26, UGT1A1, PSMD7, IFNA13, EVPL, POU5F1, SNAI2, NRP1, SSBP2, CDKN1C, TLR1, HSPB1, TIMM8A, CDCP1, ESR1, PYGO2, NQO2, LAPTM4B, SMR3B, COX8A, HSPA1B, KAT2B, H4C3, ABCB10, FLNB, MAGED4, HGF, FBXW4, ZMAT3, HDAC3, UCP1, SLC4A2, KLF10, SATB2, CHEK1, MTO1, ZFHX4, SLC12A2, TTR, BCL10, CDX4, DPYD, CD63, TNFRSF14, CDC34, ADAM10, MFN1, LDHA, CUX1, PRSS55, DFFA, PTPN9, POLI, S100B, VASH1, CHAF1A, ARID1A, UMPS, STAT2, SLC22A3, RNF113A, CRABP2, DNAJB6, MAML1, HOXC6, PXN, BAG1, DCTD, AQP3, ADH4, PRAME, RPS6KA3, LATS2, TMED7-TICAM2, KLRC4-KLRK1, COPS5, YY1, HLA-DQA1, S1PR1, DTL, HSPH1, CLDN7, NDC80, MASP2, IST1, GPX3, CCN2, FOXO3, HIPK2, SHMT2, SBK1, PYROXD2, KCND3, EPHX1, PIK3C2B, MICA, STC2, PTPRD, AZGP1, PDCD1LG2, RBMS3, MMP12, ARFGEF3, CYP1A2, KRT7, TET3, EIF3E, SOX15, WNT10A, CCR5, MAP4, TIMP3, ANGPTL4, TENM1, USP26, NR1H2, HTATIP2, ADAM12, CDCA7, VAV1, MMP11, PRKCI, AXIN1, MTR, SHH, EPHA3, HOXB2, FOXP1, SERPINE2, PAK5, IL1RN, NAT10, TP53BP1, SOX3, PAG1, KRT5, NUP62, NAT1, CDC42, CCNA1, GCA, ITGB1, ECRG4, TRIM44, F2RL3, POLR2E, HDAC4, PTPN1, STOML2, IDO1, LAP3, PLOD2, CD14, HDAC6, SMAD7, MAPK8, ERAS, SLC22A17, FOXD2, AGER, ADARB1, CDC7, H4C12, MSI2, THBS1, LAMC2, UVRAG, MFGE8, CCN5, ECM1, KCTD12, HAT1, SBSN, COXFA4L3, PHB1, SLC2A1, ADH7, TRPV4, ADAM29, RAC1, MUC4, SEPTIN9, PLXNA1, ESPN, NANOG, TPM3, S100A1, HOXA5, SERPINA3, TCF7L2, HAX1, ST6GALNAC1, IQGAP1, KMT5A, DLG1, USF2, KDM5B, SIRT1, CCDC34, MICB, NLRC5, BGN, TEX9, SGTA, PPIA, SRGN, KDM1A, NDRG2, MMP23B, PLOD1, CYP24A1, RASA1, NCOA1, CCL4, SCEL, MTA1, APRT, PCGF2, CXCR3, TLR3, H4C8, SLC25A20, IRF4, CCL18, TRIM3, FGFR3, CBX8, MRPL21, DIRAS1, PARD3, CTSB, SPHK1, MST1, CPA4, G6PD, SOX4, HDAC2, GPRC5A, CXCL1, KDM4C, TCF3, QKI, DKK1, HEY2, ALG3, CHD1L, HPGDS, UBE2K, PTK2B, MMP21, NFIB, BAX, EPHA2, DNMT3B, FLII, LYPD5, PRKDC, CUZD1, PCDH17, IFITM1, PLRG1, PAH, CPT1A, TCF4, PUF60, LZTS1, TMEM176A, KLRK1, PHGDH, ST13, CHEK2, TAP1, CHI3L1, SHMT1, MYH9, BEX1, MAP3K9, AVP, H4C14, ABCG2, LGALS9, PRDX2, PTK2, VDR, JAKMIP2, CLPTM1L, HTRA1, EEF2K, TAS2R50, H4C5, GABPA, SLCO6A1, CACNA1C, FMNL3, SDC2, IDH1, CDC25A, UNC5CL, KLK11, PRM3, MAGEA6, PDE10A, IGF1R, LMLN, MTHFD1L, PHF2, TAS2R14, MBD4, AIMP2, ADH1C, IL23R, SDR9C7, PSMB9, GJB2, DROSHA, PLEKHA2, STAT5B, HLA-B, RHOF, CDX2, NR2C2, ACTN4, PIN1, NRIP1, TRIM24, MARCHF9, NSG1, PDLIM2, CCR7, SIGLEC7, PRR11, FOXC1, CYP2B6, MAPK14, SOX1, CYP11A1, SULT1A1, MTAP, PDGFD, DEFB4B, IFNG, MMP10, NQO1, DECR1, XRCC4, PDCD1, FYN, IKBKE, CCL8, GORASP1, CRISP1, FLT4, NELL1, DKK3, HOXD10, SLC23A2, IL7R, CHRNB4, ST14, ZFP82, DCDC1, TFCP2, EIF5A2, GTF2H1, AKR1A1, BIRC3, FSTL1, FGF2, WNT1, SUV39H1, NUSAP1, SMAD3, PRSS8, SBF2, DRD1, CUL4A, CENPF, TTN, LGALS3BP, POLB, TWSG1, IL2RB, MAGED1, MYCL, GBP1, GALNT7, CDR2, IGF2, WNT3A, FSD1L, UCHL5, FGF19, ALDH1A1, CHRNB3, DSG2, PRKCB, PDLIM7, POU5F1B, CACNA2D3, AADAC, SIRT3, TTC17, RICTOR, DCAF15, DHDH, CYP2C9, LDHB, WNT5A, MT-CO1, MCL1, INTS6, VCL, POTEG, TIGAR, PCBP4, LMOD1, KLF9, CAPS, PLCXD2, CDKN1B, DICER1, BRINP1, MBD2, PITX2, MAP3K7, MLST8, NAA25, VASH2, PEBP1, SEMA6A, STAT5A, IGF2BP3, CCS, USP7, DEFB4A, ACTL6A, MUCL1, BECN1, UPK1A, WEE1, SYK, IL10, RASSF6, GRN, SETD2, HSP90B1, PDX1, HPSE, TGFBR1, BSG, PRB2, XRCC3, PPP1R2C, L1CAM, ZAP70, OPCML, IRF1, CCDC54, TNFRSF6B, ELANE, CYSLTR2, DDIT3, F2RL2, ALOX15, MRC1, SPINK7, MIB1, GPT2, PDGFRB, DMRT2, MSI1, BNIP3, IFNA2, PLAT, IFITM3, FGFR4, ROBO1, RAP1A, LONP1, HOPX, AKT3, HOOK2, SPINT2, DVL2, RNF19A, APC, ODC1, PAWR, CD59, ZNRF3, AKIP1, BTRC, SRPK1, WNT3, ABI1, PTH, ZNF750, COMT, SCARA5, TCEAL1, AXL, ADGRG1, HLA-DRB1, TNFSF10, KHDRBS1, MASP1, XRCC2, LTBP3, AHSA1, SEMA3B, DIABLO, SOX17, TP53I3, PPP1R1B, PLG, SHOX2, MTRR, TTC39B, COL11A1, SPRR3, ADAMTS6, FOXM1, DCTN6, LYVE1, THY1, DCK, MSR1, MEIS1, RND3, BHLHE41, FXYD3, BAGE, GPSM1, ATP1A1, GPC1, S100A10, ROS1, FLNC, EVX1, NHEJ1, SALL2, APEX1, NUCLEOLIN, XPO5, BAAT, PHB2, GADL1, CCL21, POLM, SIRT4, SYTL2, RAB3D, TNFAIP3, RECK, ATG5, RARB, TIAM1, CIB1, CD47, SLIT2, HECTD3, TOM1L1, GHRHR, FSD1, CPOX, MTSS1, FGFRL1, SERPINE1, HDAC1, KLF15, FN1, CLDN4, TLR4, MAOA, NEIL1, PRMT1, FGF4, CTNND1, FOXO1, TAS2R46, KMT2B, AURKA, MAGEA3, PRSS2, E2F8, CDKN3, TBX21, CDC42EP3, TRPV6, A1CF, FOS, DCC, CDCA5, HEY1, FAM3B, RPN2, TICAM2, GCNT2, AQP4, RBBP7, TNFRSF11A, ITGA7, IL32, CCL2, TGM3, CDO1, LGR5, SLC67A1, DVL3, PARP4, THUMPD2, MPO, PEX6, SFMBT2, MYBL2, CMA1, HPGD, CTAG1A, PTGES2, KLK13, RTRAF, PINK1, HNRNPC, CRNN, CCN1, TMPRSS2, TYMS, TPX2, NDUFAF2, PRKAA1, ERBB3, SHBG, CNTN1, TFRC, BCCIP, ERCC4, PTPN12, CALM3, AHCY, MCAT, KDM4A, CMTM3, GAPDH, TSPAN4, KCNH2, SPRY4, CHRNA5, PGD, IVNS1ABP, UTP14A, CCL28, TGFBI, COX5A, ZBTB2, CCL22, TMEFF2, BPTF, PTPRO, OGG1, CDKL3, BIRC2, PIM1, VPS37A, ZNF582, HDAC9, UPP1, BRF2, RETREG1, OTUB1, MMRN1, KPNA2, GOLPH3, VTA1, NGF, MMP16, MSH3, UHRF2, S100A4, TRPC6, IGFBP3, CYP2C19, SEMA4D, MET, DDX46, SMG1, PDK1, PDLIM4, SP1, RACK1, PTMA, ANXA2, IFI27, OPRPN, PPP1R18, RAB10, TRIP13, NUMB, FADD, CD82, NLRP1, KRIT1, MSH2, IGFBP7, STX6, ING5, AQP5, MKI67, PLCD1, SRPX2, PKM, IGBP1, C1GALT1, FGF5, TUBB3, TDO2, MTDH, PHLPP1, BIRC5, IL2RA, MT1G, ATM, GSTA1, GPR39, PPL, IL17A, ADAMTS16, NCOA3, POLD2, NRDC, SATB1, SFRP1, CTCFL, CCN4, PHLDA3, DNMT3A, RNF2, AGK, AKT1S1, CLU, PDLIM5, LIMK1, PELP1, TAB3, CEACAM3, LETMD1, TAS2R42, NGFR, TRG, NUP98, KRAS, SMAD2, HAS3, CTAG2, TRPM7, WRAP53, NFYC, TNRC6C, UIMC1, CTNND2, WASL, DEFB104A, CCAR2, DSP, HK2, TM4SF1, TRAF6, CHRNA7, TNFRSF1A, CRK, FARP2, MAGI2, SHANK2, ACP6, DHDDS, NFKBIA, IL15RA, MCM7, RAD17, HOXC8, SULT2A1, DNAH9, GCH1, ESR2, MCM4, RNF8, EPCAM, GPRC5C, EVA1A, TMPRSS11E, ZFYVE9, IKBKB, TCF7, MARCHF8, ENG, MMP13, SORBS2, BMS1, FGF3, CASP3, KLF6, TP53BP2, VIPR2, LBX2, TNRC6B, STIM1, HIC1, TRAP1, IL33, PAX9, H4C2, FAM135B, POTEM, HNRNPH1, SPRR2A, DRD2, S100A11, AKAP12, ADAM9, NID2, PHLPP2, ECE1, FOXK2, PTCH1, CRYZ, HSPA2, COL11A2, S100A8, SLC12A1, CLK2, NFKB1, SFRP2, EYA4, APLN, ISG15, ICAM1, NUDT1, ABCC1, ANGPT2, RAD18, CASP9, MAD2L2, MAP1LC3A, EFNA1, PLA2G2A, UGT1A8, MMP1, AIFM1, SERTAD1, PCBP2, SLC9A1, GGCT, TAS2R13, CCT8, NAT2, RAB37, LOX, ADAMTS9, THSD7A

Column: mmc2.xlsx-Sheet8-intersecting_target_gene
Genes (64): MAPK3, CTNNB1, TNF, PIK3R1, JUN, TNFAIP3, IL12B, CXCL10, MMP13, CXCL2, CXCR3, WEE1, CXCL1, TK1, TNFSF11, HPRT1, SRXN1, RRM2, CTSD, CDKN1B, IL10, IL6, CCNB1, CCL2, CYB5A, NOS2, EGFR, NQO1, IL1B, CCL7, CSF2, H2AX, GPX4, MMP3, PTGS2, HRAS, WNT1, PTHLH, CCND1, IFNB1, FOS, HMOX1, MAPK1, CTTN, IL12A, TP53, CCL3, GPX2, MKI67, MMP9, CRYAB, IL24, CYP1A2, MMP12, ABCC1, RELA, CCL4, CCL5, AKT1, CXCL9, HSPB1, IFNG, PIGA, POR

Column: mmc2.xlsx-string_interactions_short-node1
Genes (59): FOS, PTHLH, JUN, TP53, RELA, RRM2, NOS2, MMP9, CRYAB, MKI67, PTGS2, AKT1, CXCR3, TK1, IL10, HSPB1, TNFAIP3, NQO1, IL12A, GPX2, HMOX1, EGFR, MMP12, CCND1, IFNB1, IL24, CTNNB1, CSF2, CXCL9, CCL3, TNFSF11, TNF, GPX4, CCL4, CXCL10, CXCL1, CCL5, HRAS, CTSD, CYP1A2, IL1B, MMP3, CCL7, MMP13, H2AX, CXCL2, MAPK1, IL6, CDKN1B, CCL2, CCNB1, CYB5A, ABCC1, HPRT1, IFNG, PIK3R1, IL12B, CTTN, MAPK3

Column: mmc2.xlsx-string_interactions_short-node2
Genes (62): CDKN1B, MMP3, RELA, MMP9, IFNB1, CTSD, HSPB1, TNFSF11, IL10, CCL5, CXCL1, RRM2, WNT1, MMP12, CXCL9, IL1B, TNF, GPX2, NOS2, JUN, PIK3R1, HRAS, IL24, CTTN, AKT1, CCL7, CCNB1, PTHLH, IL12A, MKI67, CCND1, POR, H2AX, CTNNB1, MAPK3, CCL2, SRXN1, WEE1, GPX4, IFNG, CXCL10, CXCR3, PIGA, CRYAB, CSF2, MAPK1, MMP13, CYP1A2, NQO1, EGFR, TK1, CCL3, CCL4, TNFAIP3, TP53, CXCL2, HMOX1, IL6, PTGS2, IL12B, FOS, HPRT1
